Paper: PMC4349523
Gene lists read by software from the paper's tables and supplementary files (Rummagene). Names were converted to human gene symbols, whatever the organism studied; row order is not kept.

Column: v1.xml-Table_1-Unnamed_0; v1.xml-Table_2-Unnamed_0; v1.xml-Table_4-Unnamed_0
Genes (6): SAMHD1, TREX1, RNASEH2B, RNASEH2A, ADAR, RNASEH2C
